Gene lists read by software from the paper's tables and supplementary files (Rummagene). Names were converted to human gene symbols, whatever the organism studied; row order is not kept.

Genes (2375): SPTAN1, EHD1, ZC3H7A, RNF10, AP2M1, EHD2, INPPL1, GPATCH8, ITPR3, CHD3, WRNIP1, SMC2, SLC2A1, ATP1B1, PTBP3, ERLIN2, MYO5A, IGF2BP3, AXL, SRP72, CSRP1, PDZD11, EGLN1, RPL8, RNF213, SMG1, EHBP1L1, PHKA1, NUF2, PSMD9, SLC8A1, PTPN11, GCC1, TJP3, NCLN, CTSA, CDC27, CNOT12, TMEM102, CHD4, ZDHHC5, DCBLD2, GTSF1, DHX40, TBC1D2B, FHL2, ANKLE2, ACIN1, STAM, HLA-A, ANKHD1, HNRNPF, NMT1, CIT, TRAPPC13, TDRKH, CCT7, GNAS, CAMK2G, TP53BP2, UTP18, RPL23A, WDHD1, COPE, CFL1, VPS33A, EIF3C, PCBP2, TIMM23B, ITSN1, GNB5, TIMM8A, NHSL1, CSNK2A2, CTSB, STIP1, NCOA7, NUDCD1, RPS5, ATXN2, TRAPPC8, NSF, NUP93, MTA1, HECTD1, PLAA, NPTN, CNOT6L, PPP1R21, ERBIN, APPL1, STEAP2, TTC7B, ITGB1, TFRC, IPO9, CEP43, KLHL9, MCM5, DRG2, ELOC, SIPA1L3, MOV10, DNAJA3, TPD52L2, NIBAN2, SF3B5, ETF1, TXNDC5, SMARCD2, TOR4A, SNX6, PNP, VPS51, GPATCH1, AKAP1, KIF21A, CTU1, POLR1B, COMMD8, VAMP2, URI1, RSU1, TFB1M, NOTCH2, BRCA1, MTX2, SNX3, NFXL1, LRCH2, MAP4K4, SPECC1L, GTF2E2, WDR26, CAD, TNPO3, ZNF318, PRKCI, KCNMA1, ARHGEF17, YBX1, PPP2R5D, AP3D1, DOCK9, WAPL, TRAPPC4, HRNR, PRDX1, MAP2K2, PIKFYVE, TBC1D10B, LATS2, BIRC6, KRIT1, HADHA, GSN, MARK2, TRAPPC11, CIP2A, KPNA6, EIF3L, HSPA5, YWHAH, GOLGA5, RPL10A, TBC1D15, NUMB, COG1, ZFP91, CIAPIN1, RUSC2, ADGRL2, CHUK, PABPC1, KDM3A, CAPZA1, AGAP3, ATP7A, NUDC, TTC27, UBLCP1, MADD, FNBP1L, NCAPH, ARAP3, CNP, PPP1R18, GET4, MGST3, ZFYVE26, UCK2, HYCC1, FOSL1, FASN, PLEKHG2, VAPB, STRAP, F8A1, MCM7, OCIAD1, ABCE1, EEA1, HIVEP2, HERC1, SRP54, KIF5B, CALD1, ATP5F1A, NUP54, CCDC22, EXOSC5, MAP4K5, PATJ, BAG6, TCOF1, SNX5, HELZ, CDC37, VPS26C, ITGA2, EIF3M, ECH1, ARPC1A, AP3B1, ANK2, RPS6KA3, ABCF2, KRT9, RBM8A, TACC3, CYC1, TMEM237, MTR, SNRPD3, CPNE8, PDCD10, C9orf72, EIF4B, SNX14, SPAG5, TCF25, COPA, HSPH1, LUZP1, TFIP11, ARHGAP21, OPHN1, ARHGEF1, IBTK, NELFB, FBXO30, PPIL4, SNAP29, EXOC3, AGO2, RPS19, KIF5C, CDH2, WDR33, CCDC50, CAPRIN1, ARMH3, PLEC, CNOT9, PEX5, AKT2, SEC23B, IKBKB, NOP58, GFOD2, USP24, DDX6, APBB2, PRPF3, STRN, SNX2, SLIRP, STAT2, TACC2, GIT1, DKC1, SNX29, NDUFA13, MTRR, PRKDC, TRAPPC5, RMC1, ZNF598, CDC5L, CTPS1, DAP3, RPS8, WDR11, STAU2, CDK1, UTRN, RALGAPB, RARS1, SBF2, PLIN3, DNAJC17, TRIM25, SRGAP2, DYNC1LI2, PRDX4, SEH1L, ELP5, PPP1R2, GTF2I, SNRPD1, WBP11, STAMBP, SCYL3, DIAPH1, UBE2O, SACK1G, DHX30, NACA, FKBP15, RWDD1, PFKP, DCTN2, CAPZB, ARFGEF1, JPH1, PLAUR, STX10, AAGAB, TBKBP1, ROCK2, ACSL3, CYFIP1, DNAJA1, TES, OSBPL10, IPO7, NHERF1, ASAP1, RASA1, CDC23, RPSA, GNB2, RPL5, STOM, POLR1E, RFC3, RB1CC1, RPA1, TBCB, UBA2, EIF2S1, FNIP1, STK24, AP1G1, RUVBL2, NFKB2, PI4KA, STAU1, CCDC88A, BORCS5, CHP1, USP34, NUP155, LRWD1, SWAP70, U2SURP, CYFIP2, USP10, YBX2, KRT14, AHCYL1, CTAG1A, RPS25, PICALM, TXNDC9, TRIM36, ISY1, TOM1, QSOX2, JPT2, STBD1, CIAO2B, RECQL, EXOC2, ZC3H15, SORD, COQ5, AHNAK2, EML2, KIF11, PRKAA1, TSPAN15, PARVA, LIMS1, NUP107, PSME3, ACACA, EZR, TRMT11, NUDT5, ABHD12, NAPA, MAGED1, EIF5A, ISYNA1, RPS18, SEC24C, ZMYM1, POP4, CCZ1B, CRYBG1, SLMAP, MED23, MASTL, TBC1D2, USP4, BAIAP2, PPP1R8, SRGAP1, TARS1, RALGAPA2, XRCC5, DEF8, LDHA, KPNA2, LIMCH1, ELP4, DBNL, DNAJA2, NUCLEOLIN, SYNRG, APP, PLCB3, SF3A1, HAUS3, GPN3, CEP170, NELFE, TBC1D23, TARS2, CTU2, TTC12, RTRAF, SLC25A10, STK4, EEF1G, ANKRD17, PKN3, CCNB1, TANK, UBAP2L, RPS15, MAN1B1, DBT, KTN1, CDC45, DHX9, TIMM13, WDR19, VAC14, YAP1, CNN2, CUL2, CTTN, MAP1B, AP2A2, DAG1, ECT2, CFAP36, USP5, RCN2, MEIOC, TM9SF3, HSPBP1, MATR3, LRP1, NRBP1, MED15, KPNB1, ANAPC7, CUL3, LRBA, PRKAA2, CC2D1A, SNX33, CCDC97, AASDHPPT, FUS, MAPK1, TRIM56, CARS1, CCDC91, FLNA, HNRNPR, SPTBN1, TFG, SNX27, EPS8, PSMC3, QPCTL, PTDSS1, CCT3, FAF2, NF1, UPF1, BRCC3, ATP1A1, POP1, SLC4A2, GSK3A, FLVCR1, TJP1, PITPNM1, IFT74, HNRNPH2, ZW10, DHX57, ARHGAP39, PCMT1, TUBGCP2, WDR47, SCFD1, PPP1R10, GATAD2A, DENND5B, CDC16, ACTN4, PAAF1, VAPA, PARD3, SEC24A, RPS15A, ABCF1, SCAMP1, ZNF281, BIN1, ORC2, EIF4E, ASCC1, EFTUD2, BYSL, PUF60, NUP98, COXFA4, ACTR10, IFT172, KIF1B, RELB, FBXL12, ATP5MG, NAP1L1, NUP160, ATXN2L, TULP3, PTPN1, SCRIB, SPTBN2, GGA2, RPS3A, SPRY4, PPP1CC, SCYL1, JUNB, SLC25A3, XIAP, EEF2K, HERC2, ITGA1, YKT6, SNRPD2, MAGEA4, ABI1, COPS2, AGAP1, SMPD4, RPL13, N4BP2, TRIP12, SMARCD1, ANKRD44, ABRAXAS2, NCAPD2, TUBGCP5, HNRNPA1, ARFGAP1, CLTC, DCP1A, LRRC8C, RANBP2, RHEB, NUP205, EEF1A1, ASCC2, AKAP8L, RIC8A, MRPS9, SMARCD3, FLG2, CDC37L1, ASPH, PSMD10, MYL12B, RAI14, PSMC1, USP9X, IPO4, ANO6, SERBP1, PANK4, RFTN1, PTPN13, CSTF2, KCNN4, PDLIM5, HEATR5A, TTK, AP1M1, NBEAL1, TNFRSF10B, MPRIP, VPS33B, CSE1L, RAB3GAP1, PUM1, EIF4G3, VDAC1, TRIM28, STK3, UBE4A, ITGB5, UBA52, EEF2, POLR3B, EIF2S3, MARK3, WDFY1, XRCC6, NME2, HPS6, RAB3IP, PRMT7, TNRC6B, PDCD4, SNW1, HP1BP3, PPP2R1B, TNS2, CPSF1, ANKRD26, NDC80, SIK2, EXOSC1, SMCHD1, SIK3, RPS16, DOK1, CDK17, DNAJB6, PTK2, MAP7D3, ARHGEF2, KHSRP, RPL6, CCDC8, COPG1, TRIP10, PALLD, PRRC2B, DENND6A, VPS39, PIGK, HNRNPA2B1, TTF2, STXBP3, LSG1, SRC, WTAP, TXN, ATP6V1H, RPS14, SLC30A1, PKN1, PPP4C, VPS50, CPSF4, SNTB2, CORIN, GOLGA3, ZFPL1, WDCP, PLEKHO2, SPDL1, RPS17, NME1, GPI, NDUFA10, RABL6, ARHGEF6, PFDN6, CHEK1, GNPDA1, DYNLT1, PPP2R1A, GIGYF2, OSBP, IFT122, ADAM9, LARP7, EIF4G1, SMG7, TK1, YIF1A, BCAR1, RARS2, CTBP1, G3BP1, TUT7, MSH6, PSMD12, RUFY2, MYL6, HUWE1, YTHDF1, ACTR2, DDX3X, PPP2R3A, ELP1, MTCL2, TUBB, ARHGEF40, ABCC5, NHSL3, HOOK3, STRIP1, HGS, PTPRF, CEP55, COG4, CEP97, SPTLC2, PSMA1, PCNA, SMARCC1, TMOD3, EDF1, EIF4A2, GART, VPS13D, HPS3, CCT5, MAP4, MRPS33, SNX30, ASPSCR1, ZFYVE9, TOP1, MMS19, DNAJB11, ATP2B1, TBC1D5, ZFYVE16, THRAP3, TMEM43, SSRP1, MYCBP2, MTMR10, DARS1, ANKRD50, INTS13, RACK1, NELFCD, NANS, JUP, PCBP1, RPS13, EIF2B4, CXADR, ANKRD40, AKAP12, COPB2, CBL, ITCH, HIP1R, RPS6, OSBPL6, KPNA1, MTMR1, UBR4, RPS6KC1, G3BP2, VIPAS39, DFFA, ZCCHC3, WASHC5, TUBA1B, RANGAP1, RACGAP1, STX4, RIC8B, CSNK1A1, RNF2, TAB1, ROBO1, RFC2, GCC2, ITGB4, CHERP, KIDINS220, ARHGAP45, TDP2, GLUD1, PHLDB2, HACD3, VCPIP1, EIPR1, DCTN1, SAMD4A, COPS5, GARRE1, WDR77, LSM4, SPC24, SMYD4, PACS1, ECE1, RANBP9, HSPA8, HNRNPL, PLXNB2, NISCH, H2BC18, NT5C2, MCMBP, STAT1, VPS4A, MINK1, ADSL, FNBP1, TAF1C, PPA1, SDF4, AGTPBP1, TXLNA, BIN3, FHIP2A, ARID2, IGF2BP2, HNRNPM, HAUS4, HSDL2, SEC13, IKBKG, FXR2, RAF1, WDR35, DCAF7, VPS16, PSMD7, TTI1, AARS1, IFIT2, DPF2, WDR6, AIMP1, IMMT, GFPT1, CLNS1A, HINT1, RIN1, TSG101, ABHD10, SPART, MRE11, TANC2, CLIP2, SRRM2, EIF3I, SLC38A2, ACTR3, STK10, SRP9, PPIP5K2, CLUH, ARHGEF7, MAIP1, DENND4A, SF3B3, HNRNPH1, FBLIM1, MRC2, MTOR, TGFBRAP1, AGFG1, RABGAP1, CUL7, SLC12A2, AP4B1, MON2, GUF1, CTNNA1, MCCC1, DCTN4, IL6ST, NUMBL, XPOT, PARD6B, NQO1, WASHC3, CUX1, RPS12, CCDC88C, KRT10, TNRC6A, CDC42EP4, UNC45A, CUL5, COMMD4, HSPD1, PIGS, RPTOR, DNAAF5, VPS45, MCRIP1, PPP1CA, GSPT1, MTM1, DNAJC13, RBFOX2, GPRIN1, PPP6R1, ENO1, POLR1C, ORC3, TRIP11, SH3KBP1, AHNAK, GNPDA2, SYNJ2, DSG2, TANC1, ARFGEF2, TMF1, TBC1D22B, RANBP6, PCID2, PSMD2, DOCK5, COPG2, AP1B1, DDRGK1, SYMPK, CNDP2, TBC1D9B, PRKAG1, MED24, RFC5, MYL6B, EDRF1, SART3, PRPF6, ADD3, DNAJB1, VPS35, EIF3B, GAPDH, ILKAP, PTPN23, ZZEF1, VANGL1, IFT81, MRPS35, RPN1, EIF5, RPS28, NCOR1, CDC42BPB, MDN1, CDK9, MICAL3, IL13RA2, COMMD2, PLCB4, CAST, ACSL4, MTHFD1L, SRP68, WDFY3, ABR, CLASP1, ASAP2, DNAAF2, MICALL1, IPO5, EIF5B, ATAD3B, SLC20A2, GAPVD1, IK, SEC16A, ANXA2, NAA10, CNOT10, DCAF8, FMR1, STXBP4, ABL2, ZNF830, RICTOR, VPS8, NLRP2, PPL, RNF20, COG2, IARS2, MYO6, HEXB, EPN2, SART1, EML4, COPS6, RNF149, NXF2, GPAT3, UBAP1, PTPN12, EIF2A, YWHAG, PPP1R13L, UBA1, NDUFA5, PARP4, EGFR, FAM114A2, CMAS, RPS6KA1, DYNC1LI1, HNRNPUL1, PARK7, FBL, SRP14, ZCCHC8, MTA3, KRT2, ARHGAP10, LGALS1, AGO3, TIMMDC1, ASCC3, SERPINB6, HSPA4L, MAVS, SNX8, DDX46, CCAR2, RUFY1, MRPS23, POLA1, TSPYL4, NCOR2, USP46, SF3A2, ANAPC2, SPC25, TMEM209, MGA, TTC1, TAGLN2, PI4K2A, YWHAB, EPG5, NSMAF, PACSIN3, PLEKHJ1, MTCH2, AMOTL1, NAV1, PTPN14, MED20, NIBAN1, LIMA1, PCYT1A, CD151, ACBD3, ATG7, RNF123, FUBP3, PPP4R1, NDC1, MYPN, ACTR1B, TRIO, DICER1, MAEA, RPL27A, SNX24, EXOSC6, SACS, CENPH, HM13, PIK3R4, UGP2, MYO9A, EIF4A1, PDCL, BASP1, ERBB2, RABGGTB, AKAP10, EXOC4, PNPLA6, PIK3C2A, SHMT2, KANK2, ELMO2, VPS28, DYNC1I2, DTNB, SASH1, TDRD7, H4C1, LARP1, NAA15, DTL, DNAJC9, ARHGAP32, PEAR1, PEPD, FKBP4, JPT1, SLC25A6, PRKD2, KATNIP, DOCK11, MAP4K3, IFT46, ACTA1, USP33, OSBPL11, MAPRE2, ETHE1, SEC23A, SQSTM1, ATP2C1, PGAM1, ERAL1, UMPS, SMCR8, PTBP1, PCCA, POLR2A, KDM1A, FAM193A, CTNNB1, CASK, HSD17B4, AGO1, ATP5PB, RAB11FIP5, TMEM165, SLC12A6, APBB1, MIOS, RPL12, CORO1C, ENTR1, ITPKC, LIPE, PPP3CA, PPP6R2, RIPK2, CNOT3, PPFIBP1, DNAJC7, RPS27A, RAI1, NBAS, NUP88, WNK1, GOPC, MSH2, GRIPAP1, ANGEL1, HAUS2, PARG, DLGAP5, KLHL13, NBN, MRPS28, GTF3C1, ELP3, MTMR9, ATP5PO, AKT1, COG5, ILF2, FRMD6, HSPA2, CAV1, PSMD3, OSBPL9, EPB41L5, SMU1, USP47, LIMD1, ZFAND1, HNRNPAB, INF2, APC, ARHGAP35, HAUS8, NEK6, TUBG1, BECN1, BORCS6, DPP9, DDX5, RELA, TOR1AIP2, USP12, IFT140, PSMD6, SUB1, PDCL3, RPS9, SKIC8, PDCD2L, LIN7A, ATG14, RASAL2, RBBP7, CCT2, LBR, ACAP2, TSC2, SNX9, EIF4G2, DDB2, RPL21, C2CD2L, PHAF1, NUP133, ALDOA, SHC1, NOTCH1, RALGAPA1, BCAS3, RPL10, TMX3, PFDN2, TRAPPC9, FERMT2, YME1L1, BUB1, FHOD1, SBF1, PRKAB1, TXNL1, MKLN1, KPNA3, EXOSC2, RPS21, CSTF1, SAMD4B, PYM1, FLNC, BCR, AP3S1, VPS13B, PRKACA, TBL2, HERC5, BOP1, OGA, ABCC1, STAMBPL1, PSMD13, KARS1, AQR, ESYT1, HPS5, PRPF8, TLN1, ERF, GOLGA4, GRAMD1A, MRPS27, FAM91A1, RPL23, AGK, TRAPPC1, TRAPPC10, STX16, RPL22, DYNLRB1, MYO18A, TWF1, MAGI1, MCC, ARPC2, TUBB2A, LAMC2, LOXL2, ERRFI1, STRN3, SMAP1, BICD2, METTL13, CRYBG3, R3HCC1L, ARHGAP1, NUP50, NIPSNAP1, DVL2, PAFAH1B1, NCK1, RALBP1, PRKAR2A, PXN, VDAC2, HNRNPU, USP39, SCFD2, RPLP2, CCDC102A, TACC1, PACSIN2, ARHGEF18, SNRNP40, TELO2, ANLN, MED1, SEC31A, IGF2BP1, PSMD11, SLC25A22, RASA2, RFWD3, PATL1, CCP110, DPM1, NRBF2, IGF2R, HNRNPD, RHBDF2, PABPC4, KIF13A, DDX1, NR3C1, PPP1R13B, FIBP, FLNB, PSMC4, RAPH1, CNBP, OCRL, KIF23, YAF2, WDR36, SLC25A13, PRPF19, MIS18A, GTF3C4, SPATS2, OGT, HSPA14, RPL7, STXBP1, MARCKS, KPNA4, DYNLL1, KRT1, PAF1, SNRNP200, ERCC6L, PLBD1, TOP3B, MOGS, ACTL6A, LRRC8D, PALM2AKAP2, MYBBP1A, OTUD4, PAIP1, ATM, RABEP1, CCT4, LSM2, RCC2, UBR5, PRKD1, ZC3H14, GNS, RPS2, GPN1, FRYL, TRMT44, OCLN, RPS3, ARAP1, SFXN3, RPS10, IPO8, EIF4ENIF1, MEPCE, PHGDH, ZFYVE1, LRCH3, SNX1, XPO5, IRAK4, AVL9, PMS1, PFAS, RC3H2, TBK1, SEC23IP, SF3B2, COG8, CTTNBP2NL, ZNFX1, AKAP13, MCAM, CHMP7, CAPNS1, PEX1, ADD2, BAIAP2L1, MTFR1, WDR82, MYO9B, LARS1, ATR, TRIP4, NEDD4, NDUFA11, GALC, MTHFD1, ERCC2, RTTN, RNF214, TSTD2, SLC5A3, BUB1B, ARL1, MRPS22, XRN2, PDCD5, PSMC5, YLPM1, RPL15, PML, PSMD1, CPSF3, DCP1B, WASF2, H1-5, DHX38, PAPSS2, CCDC47, PPP2R5C, HMGB1, UQCRC2, ALDH1B1, YWHAZ, BSG, SCYL2, EIF3D, GALK1, SYAP1, RANBP1, TCP1, TOR1AIP1, DDHD1, FASTKD5, ADD1, CNNM3, TLK2, DDX17, ATG2B, PPP1CB, ASNS, ARVCF, VIM, FIG4, SACK1D, GNB1, KIF5A, TIAM1, UBAC2, SRSF7, CUL1, TRAPPC2L, STUB1, RPS11, DVL1, ATG3, PHACTR4, POLR3C, PLEK2, CNN3, ATAD3A, OLA1, YES1, PTPN3, HSPA1B, GTF2F1, LAMTOR1, CAVIN1, CPSF2, SEC61A1, SMG5, L3MBTL2, PRMT1, SMARCC2, MRPS24, VPS41, FHIP1B, PAK4, MCCC2, DENND1A, CAMSAP1, IMPDH2, CPNE1, PLA2G6, NUP85, IARS1, RPRD2, METAP2, HECA, SMARCE1, NIPSNAP2, FMNL2, KIF14, TOM1L2, HAUS1, VPS18, BICD1, VPS11, SLC4A7, FUBP1, LMTK2, PSMD14, DIAPH3, CD44, KCMF1, LATS1, GTF3A, ANTXR1, SHB, RHPN2, RPAP2, S100A10, CCNT1, VPS53, ABI2, DNAJC11, SPG11, BAG2, RBM27, LIN7C, USP15, TSPYL5, MRPS17, WDR81, LRSAM1, POLRMT, PIEZO1, PLD1, RPS4X, CCNK, TTC21B, STIM2, EPHX4, NUFIP2, RBBP4, MYH10, ITGA4, AP2A1, DSP, LYAR, SRP19, SLC16A1, TMPO, NEK9, SDCBP, SLC25A5, IFIT5, LRRFIP1, MLH1, KIAA1671, TNPO1, UFL1, DIP2A, WDR48, MRPL17, SPATA2, SNAP23, DST, COPS3, TPM4, CYLD, DENND4C, PEG10, PRRC2A, AHCYL2, UBR1, RPL4, LIN28B, KLC4, CEP170B, PSAT1, RNF40, HAUS5, ARFGAP3, AUP1, ALDH3A2, PDCD6IP, PAICS, SHKBP1, EPN1, PPM1F, SNX12, DMXL1, CDKAL1, WDR24, ENAH, LPP, AP4M1, SAMD9, AP4E1, ELFN1, PLXNA1, HMMR, ACTG1, NDUFA9, SAMHD1, CEPT1, PGAM5, CDV3, KATNB1, DDX42, FCHSD2, C2CD2, DNAAF10, TANGO6, LRPPRC, PLEKHM1, APMAP, ATP13A3, CKAP5, INPP5B, C2CD5, VPS25, SF3B1, RIOK3, APLP2, CPVL, TRIP6, TARBP2, ADCY9, SERPINH1, PCCB, AFG3L2, HSPA9, RABGAP1L, PCNP, SOWAHC, USP7, USP16, NUP153, KLC1, RPL30, ANKS1A, DOCK7, PIK3R1, DHX36, MTMR12, INSR, PTAR1, EDC4, CAP1, MRPS6, HSP90AB1, PCDH7, AP2B1, TNIK, EEF1E1, KNTC1, CORO1B, RPA2, WDR37, HSD17B11, ANKRD52, NUP188, STIM1, PRMT3, RAN, GSDME, ADCY3, GLRX3, FCHO2, RIPK1, MICAL1, EIF3E, RPAP1, NAP1L4, NPM1, MTA2, MAPRE1, RNGTT, TM9SF4, PHKA2, GEMIN5, SPAG1, DOCK1, ORC5, ARPC4, OGDH, RPN2, GGT7, UBAP2, RPL9, PPP2CA, EFHD2, BAG5, DPYSL2, GLMN, VCL, PC, G6PD, TRMT61A, GGH, UPF3B, MRPS5, TRMT6, RMDN3, BABAM1, MAPKAP1, STK38, PKN2, ACLY, SFPQ, SMURF2, TBC1D4, PIK3C3, GCFC2, CRIP2, RUVBL1, SIRT1, UTP20, PEX14, JAK1, EPS15, PICK1, EPB41L2, MCM6, PDLIM7, HEATR5B, ZNF609, MRPS18B, PSMD5, EIF2AK4, CNOT1, ITGA5, EXOC7, EPHA2, SRPRB, PPM1B, MPP7, PAN2, IPO11, GRB2, AP3M2, UACA, SCP2, CNOT8, CSTF3, DYRK1A, USP43, OSBPL8, MPDZ, TUBA1C, COMMD1, CMTR1, CSDE1, CYTH1, SSR4, MKRN2, XPO1, OSBPL3, SMG8, UXT, NEDD1, VPS52, CUL4B, PTPRJ, XAB2, CDC42BPA, IDH3B, KHNYN, NARS1, STAM2, TSLIG3A, GBA1, AKAP11, SRPRA, CELF1, TECR, PRMT5, PLEKHA5, HDAC2, GTF3C5, CASKIN2, NCAPG, PPAT, TDRD12, TGS1, ATP6V1B2, TRAPPC14, GMPS, FAT1, FAM114A1, GIT2, LMNA, C1QBP, CDCP1, BLTP3B, ASMTL, LLGL1, TOP3A, PEA15, ARHGEF28, BCAP31, DLGAP4, PRKAG2, ATP6V1A, RPL7A, SEC24B, GMIP, HDLBP, AHSA1, ITSN2, CAPZA2, ENSA, NUP62, CADM4, SF1, SLC16A3, USO1, WDR83, ARF3, MTREX, DTNA, NUP43, ARFIP2, ANKFY1, MCM3, NF2, NDRG3, CKAP4, AIFM2, TTC28, WDR59, ZFP36L1, PRPF40A, TBCD, PIBF1, CNOT2, NBEA, EIF3H, JMJD6, SH3GL1, SKA3, ADAM22, LRRC8A, SCARF2, SLC12A4, NPEPPS, YWHAE, KIF13B, TNS3, COPB1, ALMS1, ILK, RUBCN, SERPINE1, HELLS, MET, COG6, ARCN1, POLR3E, DDX23, MSTO1, RASA3, RDX, TSC1, EXOSC10, KDM3B, PHF5A, ITGAV, PPFIA1, ATP5F1B, SYNJ1, SLK, CTNND1, CARMIL1, MYOF, TRAF2, PSME3IP1, CAPN2, GAK, ECPAS, HDAC1, DPYSL3, TAOK3, CYB5R4, ANKRD28, MED13, DMXL2, ARHGEF11, WIPF2, ADGRG6, TRIM47, WASHC4, NUDT21, ZYX, AFDN, MRPS2, DLST, PYGB, RBM25, N4BP1, HIP1, FER, ANXA1, SEMA4C, HACL2, NT5E, NONO, PIK3CA, SH3GLB1, CHORDC1, HCFC1, ITGA6, NCKAP1, SLC39A10, JMJD1C, ATP2A2, ARPC1B, UNC13B, COMT, STXBP2, INPP5F, PYGL, SPAG9, PI4KB, RPL38, CPSF6, VPS35L, TJP2, FMNL1, BABAM2, PALS1, ACTN1, MCU, VBP1, FGD1, DLG1, NECTIN2, RAD51, PHLDB1, TRAPPC12, CCDC6, FHL1, SNRPB, REPS1, VPS37B, PAK2, TXNRD1, AIFM1, RPAP3, CASP4, FXR1, POLA2, APPL2, CD2AP, RABGEF1, MYO1B, MIGA1, SMC4, TSSC4, PRPF4, MRPS16, ELAVL1, CCT6A, MACF1, TUBGCP3, SQOR, DDT, COG7, DIS3L, WASHC2C, RAD51C, AMPD2, MBD3, EPS15L1, AAK1, FARP1, GANAB, DHX16, BTBD8, HSPA4, ATP6V1G1, VPS13C, NCKAP5L, TUBB3, PIP5K1A, DRG1, DEPDC7, TBCE, PPP6C, RELL1, PSMC6, KRT18, PKP4, SCD, NDUFS7, PUM2, EHBP1, DHRS7B, EPM2AIP1, CLINT1, COG3, LDHB, NIPBL, NUP214, POLD1, ESYT2, SNRNP70, WDR62, ABCC4, CEP85, AFG2B, POLR2I, ELP6, DDB1, RTN4, ARHGAP12, POLR2C, YTHDC2, PPIE, DNAJC10, ALG1, ITGA3, NAA35, PDXDC1, SPTLC1, DDX56, SNX4, WDR44, DHX29, WARS1, RPL3, WASHC2A, PARP14, MED17, RNF138, ARHGEF10, IFIT1, THADA, PTCD3, EXOC5, VARS1, MB21D2, CHCHD3, CLIP3, RAE1, RPP30, EDC3, CSNK2A1, HBS1L, YBX3, PRIM1, VPS37A, KEAP1, DNM2, SLC9A1, LNPEP, RPL18A, RTCB, ZNF507, EEF1A2, STEAP3, PREB, CAND1, TRPM4, ARID1A, DIP2B, NPC1, MTDH, AJUBA, PGD, TBL1XR1, BUB3, KIF16B, VCP, IMPA1, PPP1R12C, EIF4E2, PSMA2, MYH9, USP32, TMEM33, JAM3, STAT3, PSME1, EIF3F, RBM7, R3HDM1, WDR41, ATP2B4, FLII, MARK1, KRT8, PRDX6, IFT80, WDR7, CCT8, STRN4, MRPS7, ARFGEF3, DNM1L, CEP192, RBSN, TWF2, P4HA1, HNRNPK, UNK, PPIA, DOCK10, FAM171A1, IRAK1, TPM2, GGA1, TIMM44, RAD50, PKM, ACACB, NSUN2, AMOT, PPP1R37, MCM4, SLC25A12, NFKB1, UBE3C, EIF3G, VMP1, YTHDF2, LRCH1, WWTR1, MAGEA10, TUBB6, PRPS1, EIF3A, GBF1, WDR54, ITPRID2, TBPL1, GCN1, GTF2A1, RPS20, TOMM40, COBLL1, TSN, DHX15, PDS5A, PSMC2, RHOT2, HSP90AA1, AFTPH, USP8, SHTN1, KRT5, PDAP1, FARSB, EEF1D, PIGT, WASL, STXBP5, SMG9, RCOR1, CFAP20, TAB2, FGD6, DYNC1H1, SUGT1, CLASP2, RNH1, SKA2, ELP2, POLR2B, DHX35, RRAGA, PPP1R12A, MYO1E, MRPS26, STOML2, GATAD2B, ANAPC4, UQCRH, ANAPC5, TIPRL, DNMBP, RIOK1, THOC3, RAB11FIP1, IGBP1, FAM135A, RELCH, WDR13, TRAPPC2B, OTUD7B, ILF3, CLIP1, SUPT5H, SKA1, PHKB, CORO7, SYNCRIP, PRRC2C, CUL4A, HNRNPA3, TUFM, PAN3, VASP, DCAF10, EXOC1, RAB3GAP2, MTFR1L, GNE, XRN1, RPLP0, KHDRBS1, DAPK3, CCDC93, STX6, TPD52, TXLNG, SKIC2, TECPR2, TRAF1, PIH1D1, DIDO1, ARHGAP17, MMGT1, STX5, RHOT1, EPRS1, CAMSAP2, HAX1, SH2D5, AURKA, TMEM200A, ACOT8, RPL26, DSTN, SRPK1, RPS7, DNAJB12, CCDC85C, ANKRD27, PDLIM1, RPP40, EIF3K, LTN1, RRM2, CACYBP, ZC3HAV1, EHD4, LARP1B, CIAO1, MAP1S, ACADSB, USE1, MSN, RBM17, GPS1, LPIN1, TNFAIP3, AP3M1, SLC3A2, BAG3, PPP6R3, ATP5F1C, MED12, RANBP10, PHB2, SKIC3, KIF2A, GSPT2, IQGAP3, TUBB4B, DYNLL2, PPP4R2, ACTR1A, PIP4K2C, HOOK1, ROCK1, SLC25A1, NEK1, MAP3K7, PRPF31, HDAC6, EXOSC7, CNOT11, POLR3A, AHCY, MAGEA3, ERC1, MRPS11, KNL1, LASP1, UPF2, HAUS6, ANAPC1, SH3PXD2B, IFIT3, MRPS34, HTT, RIPOR1, BTAF1, MYO1C, RIF1, SH2D4A, TRIOBP, MED7, USP54, DOCK6, EYA3, RPL17, CAMK2D, MAGED2, USP14, H1-3, PPIH, MKI67, RAPGEF1, FARSA, SLAIN2, YWHAQ, HNRNPDL, EMC1, RAPGEF6, IQGAP1, MEAK7, ATG13, COPS4, CPNE3, FAM120A, SLC7A5, WDR45, INTS1, SLC25A11, EXOSC3, ARMC8, YTHDF3, SF3A3, FOCAD, CEP350, ABCF3, TIMM50, NCBP1, TKT, BLTP3A, TRIM26
Column: 41388_2025_3360_MOESM3_ESM.xlsx-Sheet1-Alternate_ID

Paper: PMC12167707
